Gene lists read by software from the paper's tables and supplementary files (Rummagene). Names were converted to human gene symbols, whatever the organism studied; row order is not kept.

Genes (15): PIK3CA, MAPK1, SRC, HSP90AA1, MAPK3, JAK2, VEGFA, MAPK8, JUN, HRAS, TP53, EGFR, PIK3R1, STAT3, AKT1
Column: ECAM2021-9991533.nxml--Gene_name
Caption: PIK3R1, HRAS, VEGFA, HSP90AA1, EGFR, and JAK2 were correlated with the prognosis of HCC (**Table 4**)  Prognostic values of top 15 hub target genes (common targets of KCMMs and HCC)TP53AKT1SRCSTAT3PIK3CAMAPK3MAPK1PIK3R1HRASJUNHSP90AA1VEGFAEGFRJAK2MAPK8

Paper: PMC8263254
